Paper: PMC2031894
Gene lists read by software from the paper's tables and supplementary files (Rummagene). Names were converted to human gene symbols, whatever the organism studied; row order is not kept.

Column: 1471-2172-8-20.nxml--Gene_name
Caption: by this method we then carried out RT qPCR analysis on a panel of **1**  Real time PCR primers and probesB2MBeta ActinHPRTL14L32SDHAYWHAZGAPDH 3'GAPDH midGAPDH 5'ICAM1IL-6
Genes (8): SDHA, RPL32, ICAM1, B2M, RPL14, HPRT1, IL6, YWHAZ
